Paper: PMC10647731
Gene lists read by software from the paper's tables and supplementary files (Rummagene). Names were converted to human gene symbols, whatever the organism studied; row order is not kept.

Column: cancers-15-05300.nxml--Target
Caption: management of these conditions, emphasizing the need for further research in this area [152]. **Table 1**  Aptamers and their respective target molecules, along with the specific types of cancer in which they demonstrate activitiesAXLphospho-AXLCA125HE4EpCAM and CD44CD5LvimentinnucleolinSTIP1HER2PD-L1
Genes (9): AXL, CD274, CD5L, ERBB2, MUC16, NUCLEOLIN, STIP1, VIM, WFDC2
